Gene lists read by software from the paper's tables and supplementary files (Rummagene). Names were converted to human gene symbols, whatever the organism studied; row order is not kept.

Genes (19): CCL18, CCL3, CCL4, EMP3, FCER1G, FCGR3A, GNLY, HBB, HLA-DRB5, NBEAL1, NKG7, RPL7, S100A4, S100A8, S100A9, SFTPA1, SFTPA2, SFTPC, TIMP1
Column: CTM2-11-e350-s016.xlsx-Normal_Lung_Tissue-gene
Caption: lung sample conditions were merged and set as condition‐related genes (Figure 2B and Table **S1**)  Supporting Information  Click here for additional data file

Genes (25): CREM, ELF3, ERRFI1, FOLR1, FOSB, GABARAP, HNRNPH1, KRT8, MT1E, MT1X, MT2A, NAPSA, RPL17, RPL36A, RPL39, RPL41, RPS10, RPS21, SCGB1A1, SCGB3A1, SCGB3A2, SFTPB, TCIM, WFDC2, ZFP36L2
Column: CTM2-11-e350-s016.xlsx-Early_LUAD-gene
Caption: lung sample conditions were merged and set as condition‐related genes (Figure 2B and Table **S1**)  Supporting Information  Click here for additional data file

Genes (32): APOE, CD81, EPCAM, FN1, GAPDH, GBP1, HSPA1A, HSPA6, ID3, IFI16, IFI27, IFI44L, IFI6, ISG15, JUND, KRT19, LGALS3BP, MARCKS, MDK, MUC1, MX1, OAS1, PARP14, PSMB9, RNF213, SOX4, SPP1, STAT1, STMN1, TNFSF10, VEGFA, VMP1
Column: CTM2-11-e350-s016.xlsx-Advanced_LUAD-gene
Caption: lung sample conditions were merged and set as condition‐related genes (Figure 2B and Table **S1**)  Supporting Information  Click here for additional data file

Genes (23): BCL2L2, CREBBP, CYLD, DAP, DAP3, DPYD, EGLN2, FES, FEZ1, GPX1, HMOX2, IGFBP6, IPCEF1, MGST1, MPO, OXSR1, PAK1, PDLIM1, PEA15, PPP3R1, PTPA, RNASEL, SBNO2
Column: CTM2-11-e350-s004.xlsx-Sheet1-Unnamed_0
Caption: early LUAD groups (Supplementary Materials Details). Then, as shown in Figure S6A and Table **S3**  Supporting Information  Click here for additional data file

Genes (138): ACTG1, ALDOA, ANGPTL4, APOD, APOE, ARF1, ARRDC3, BTG2, C3, CA9, CACYBP, CD46, CEACAM5, CEACAM6, CFH, CFLAR, CHI3L1, CLDN3, CLDN4, CLEC2B, CLU, CNIH4, COL1A2, COXFA4L3, CP, CPM, CTSA, CTSB, CTSE, CTSL, CTSS, CXCL14, CYBA, CYSTM1, DAB2, DNAJB1, DST, DYNLL2, ECM1, EDIL3, ERO1A, FAM20A, G0S2, GABRE, GAPDH, HABP2, HLA-A, HLA-B, HLA-C, HLA-DPA1, HLA-DRB1, HLA-E, HLA-F, HSP90AA1, HSPA1A, HSPA6, HSPD1, HSPE1, IDO1, IDS, IFI16, IFI27, IFI44L, IFI6, IFITM1, IGFBP3, IL37, IRAK3, ISG15, ITGA2, ITGB8, ITM2B, JPT1, KRT19, LAMP2, LDHA, LGALS1, LGALS3, LGALS3BP, LRP10, MACC1, MGP, MIF, MRPS6, MUC1, MYO1G, NDRG1, NPW, NUPR1, PGGHG, PGRMC1, PIGR, PKM, PLS3, POLR2J3, PRRC2C, PSAP, PSMB9, PTN, RNF213, RNF43, S100A10, S100A11, S100A13, S100A9, SBNO2, SCPEP1, SDC1, SERPINA1, SFN, SLC26A9, SLC38A10, SLC5A3, SLFN5, SMPDL3B, SPP1, SQSTM1, SRD5A3, STAT1, SULT1C2, SYNE2, TESC, TFPI, TFPI2, TMEM176B, TNFAIP2, TNFSF10, TNNC2, TPI1, TPM3, TXN, TYMP, VAMP5, VEGFA, VMP1, VSIG1, XPR1, ZFAND2A
Column: CTM2-11-e350-s012.xlsx-Malignant_Cells-Advanced_Tumor_Cells
Caption: LUAD. By contrast, early LUAD had increased expression of SCGB3A2, SCGB3A1, and SFTPC (Table **S4**)  Supporting Information  Click here for additional data file

Genes (138): ADGRF5, ADIRF, ALCAM, ANKRD36C, ANXA1, AQP1, AQP4, AQP5, ARGLU1, ATP5F1E, AZGP1, BTG1, C11orf96, CCN2, CCNL1, CEBPB, CELF2, CITED2, CST3, CXCL2, CXCL8, CYB5A, CYP4B1, DNAH5, DOCK5, DSTN, DUSP1, DUSP6, EDN1, EDN2, EEF1D, ELF3, F3, FASN, FGG, FKBP5, FOLR1, FOS, FOSB, GABARAP, GADD45B, GGTLC1, GNAS, GPRC5A, HP, HPGD, ID1, IGFBP6, IL1R1, INHBB, IRS2, IRX2, JUN, KLF2, KLF6, KLF9, LPCAT1, MAP1B, MT1E, MT2A, MUC4, MUC5B, NEDD4L, NEDD9, NFKBIA, NFKBIZ, NPC2, OTULINL, PCSK1N, PDCD6, PFN1, PGC, PHACTR3, POLR2L, PPDPF, RASD1, RGCC, RPL10A, RPL13, RPL13A, RPL17, RPL18A, RPL21, RPL26, RPL27A, RPL28, RPL31, RPL36A, RPL39, RPL4, RPL41, RPL6, RPL7, RPLP1, RPLP2, RPS10, RPS12, RPS16, RPS17, RPS20, RPS21, RPS25, RPS26, RPS29, RPS3A, RPS4Y1, RPS6, S100A4, SCGB1A1, SCGB3A1, SCGB3A2, SCNN1G, SDC4, SFTPB, SFTPC, SFTPD, SGK1, SLC20A1, SLPI, SOCS2, SOCS3, SPINK1, SPINK5, SPRY4, SUSD2, TACC2, TFCP2L1, TFF3, TIPARP, TMSB4X, TSC22D1, TSPYL2, VSTM2L, YBX3, ZBTB16, ZFP36, ZFP36L2, ZNF385B
Column: CTM2-11-e350-s012.xlsx-Malignant_Cells-Unnamed_9
Caption: LUAD. By contrast, early LUAD had increased expression of SCGB3A2, SCGB3A1, and SFTPC (Table **S4**)  Supporting Information  Click here for additional data file

Genes (75): ACAP1, ACP5, ADAR, ALOX5AP, ANKRD28, CCL3, CCND2, CD27, CD7, CD74, CD96, CHST12, CLEC2D, COX5A, CXCL13, CXCR6, DRAP1, DUSP4, EIF2AK2, ENO1, ENTPD1, EPSTI1, FKBP1A, FKBP5, GAPDH, GBP2, GZMB, HAVCR2, HMGB2, HSPA1A, HSPB1, IDH2, IFI16, IFI35, IFI44, IFI44L, IFI6, IFNG, ISG15, ISG20, JUN, LAG3, LDHA, LSP1, LY6E, MX1, NT5C3A, OAS1, OASL, PARK7, PDCD1, PKM, PLSCR1, PMF1, PNISR, PRDX5, PSMB9, PTTG1, RBPJ, RGS1, SIRPG, SIT1, SLC3A2, SNRPB, SP100, STAT1, STAT3, STMN1, TIGIT, TNFSF10, TPI1, TRAT1, TUBB, TYMP, UBE2L6
Column: CTM2-11-e350-s012.xlsx-CD8_T_cells-Advanced_CD8_T_Cells
Caption: LUAD. By contrast, early LUAD had increased expression of SCGB3A2, SCGB3A1, and SFTPC (Table **S4**)  Supporting Information  Click here for additional data file

Genes (73): C1orf56, CD55, CHMP1B, CITED2, CMC1, CREM, DUSP1, DUSP2, EEF1A1, FAM133B, FGFBP2, FOS, FOSB, GADD45B, GZMM, H2AX, H3-3A, HMGN2, HNRNPA1, HNRNPH1, ITGB1, JUNB, KLF2, LAMP1, MT-ATP6, MT-CYB, MT-ND1, MT-ND2, MT-ND3, MT-ND4L, MT-ND5, MT1E, MT1X, NR4A2, PGAM1, PPIA, PTP4A2, RAC1, RAP1B, RGCC, RPL17, RPL21, RPL22, RPL26, RPL36A, RPL37, RPL37A, RPL38, RPL39, RPL41, RPL6, RPL7, RPL9, RPS10, RPS21, RPS23, RPS25, RPS26, RPS27, RPS28, RPS29, RPS3A, SCGB1A1, SCGB3A1, SCGB3A2, SFTPC, SUN2, TLE4, TMA7, TPT1, XCL2, ZFP36, ZFP36L2
Column: CTM2-11-e350-s012.xlsx-CD8_T_cells-Early_CD8_T_Cells
Caption: LUAD. By contrast, early LUAD had increased expression of SCGB3A2, SCGB3A1, and SFTPC (Table **S4**)  Supporting Information  Click here for additional data file

Genes (26): ACAP1, ALOX5AP, CCL5, CD69, CXCL13, EVL, FKBP5, FYB1, GIMAP7, HSPA1A, HSPA1B, IFI16, IFI27, IFI44L, IFITM2, ISG15, JUN, MX1, OAS1, PLAAT4, PNISR, PSMB9, RESF1, SLA, SP100, TXNIP
Column: CTM2-11-e350-s012.xlsx-Regulatory_T_cells-Advanced_Regulatory_T_cells
Caption: LUAD. By contrast, early LUAD had increased expression of SCGB3A2, SCGB3A1, and SFTPC (Table **S4**)  Supporting Information  Click here for additional data file

Genes (96): AMD1, ANKRD10, ARF6, ARL6IP1, ATP1B3, B4GALT1, BATF, CARD16, CD83, CDC42, CDKN1A, CHMP1B, CRADD, CREM, CRIP1, CSRNP1, DNAJA1, DUSP1, DUSP2, EEF1A1, GABARAP, GADD45A, GLRX, H3-3A, HMGN2, HNRNPA1, HNRNPH1, ID3, IL2RA, ITGB1, JUNB, LAIR2, LAPTM4B, LGALS1, LMNA, LTB, MRPL18, MT-ATP6, MT-CO1, MT-CO2, MT-ND1, MT-ND3, MT-ND4L, MT-ND5, MT1E, MT1X, MT2A, NAMPT, NDUFA13, NDUFB1, NFE2L2, NPM1, NPTN, PCBP1, PFN1, PGAM1, PIM3, PMAIP1, PNRC1, PPIA, PPP1CB, PTMA, RAB9A, RAC1, REL, RGCC, RHBDD2, RNF187, RPL17, RPL22, RPL36A, RPL39, RPL41, RPS10, RPS26, RPS28, RPS29, S100A4, SCGB1A1, SCGB3A1, SCGB3A2, SELENOK, SFTPC, SRSF9, STK17B, TAGLN2, TMA7, TNFRSF18, TNFRSF4, TRA2A, UBE2B, UBE2L3, ZFAND5, ZFP36, ZFP36L2, ZNF331
Column: CTM2-11-e350-s012.xlsx-Regulatory_T_cells-Unnamed_13
Caption: LUAD. By contrast, early LUAD had increased expression of SCGB3A2, SCGB3A1, and SFTPC (Table **S4**)  Supporting Information  Click here for additional data file

Genes (23): ACAP1, CD74, CTSH, ENO1, HLA-DMB, HLA-DPA1, HLA-DPB1, HLA-DQA1, HLA-DRB1, HLA-DRB5, IFITM2, ISG15, LTB, LY6E, MS4A1, MX1, PARP14, PSMB9, PSME2, PTPN6, SELL, STAT1, UBE2L6
Column: CTM2-11-e350-s012.xlsx-Follicular_B_cells-Advanced_Follicular_B_cells
Caption: LUAD. By contrast, early LUAD had increased expression of SCGB3A2, SCGB3A1, and SFTPC (Table **S4**)  Supporting Information  Click here for additional data file

Genes (58): ATP1B3, BTG1, CD55, CD83, CHMP1B, CKS2, CREM, CRIP1, DNAJA1, DUSP1, DUSP2, DYNLL1, EEF1A1, EEF1G, GABARAP, H2AZ1, H3-3A, HMGN2, HNRNPA1, HNRNPH1, HSPE1, JUNB, MRPL18, MT1X, MT2A, NBEAL1, NR4A2, PNRC1, PPIA, RGCC, RGS1, RPL17, RPL21, RPL22, RPL36A, RPL37A, RPL38, RPL39, RPL41, RPL7, RPS10, RPS21, RPS25, RPS26, RPS27, RPS28, RPS29, SCGB1A1, SCGB3A1, SCGB3A2, SELENOK, SFTPC, SRGN, WDR74, YPEL5, ZFP36, ZFP36L2, ZNF331
Column: CTM2-11-e350-s012.xlsx-Follicular_B_cells-Unnamed_8
Caption: LUAD. By contrast, early LUAD had increased expression of SCGB3A2, SCGB3A1, and SFTPC (Table **S4**)  Supporting Information  Click here for additional data file

Paper: PMC7943914
